Gene lists read by software from the paper's tables and supplementary files (Rummagene). Names were converted to human gene symbols, whatever the organism studied; row order is not kept.

Genes (249): A2M, ABCA1, ABCC1, ABHD12B, ABI3BP, ABLIM3, ABTB1, ACACB, ACKR3, ADAMTS12, ADAMTSL1, ADCYAP1R1, ADGRD1, AEBP1, AGAP1, AHNAK, AKNA, AMMECR1, ANK2, ANO1, ANXA5, ARHGEF40, ARVCF, ATP10A, ATP2B4, ATP6V0D2, B2M, BCHE, BGN, BRD7, BSG, C1QTNF4, C3, CBLB, CCDC80, CCDC92, CD164, CD209, CD248, CD276, CD34, CD55, CD74, CDH11, CERS5, CFI, CHD4, CHI3L1, CILP, CLEC3B, CLU, CMTR1, COL14A1, COL15A1, COL1A2, COL28A1, COL4A1, COL4A2, CPPED1, CREB3L1, CREB3L2, CREB5, CRISPLD2, CSF1, CTSK, CYB5R3, CYP21A2, CYP26B1, DCN, DDR2, DENND2A, DENND5A, DKK2, DLC1, DNAH6, DNMBP, DOCK8, DUSP1, ECM2, EFEMP1, EGFLAM, ELK4, EMP1, EMP3, ESR1, F13A1, F5, FAT4, FBLN1, FBXL7, FITM1, FMN2, FNDC1, FOS, FOSB, FOXJ3, FSTL1, GALNT15, GATA4, GFPT2, GFRA2, GPNMB, GPR183, GRIA3, HEATR4, HLA-DRB1, HMCN2, IGF2, IGFBP4, IGSF10, IL13RA1, IL16, INPP5D, ISCA2, ISM1, ITGA11, ITGA5, JAM3, KAT8, KIAA1217, KLF4, LAMA4, LANCL1, LARP6, LGALS1, LMO3, LRRC46, LTA4H, LTBP2, MAN1A1, MAP2, MATN4, ME1, MED12, MED12L, MFAP4, MKI67, MMP2, MMRN1, MPZ, MSMO1, MUC5B, MYO1F, NFKBIZ, NHSL1, NR3C1, OLFML1, OSR2, OTC, PARD3B, PCDH18, PCDH7, PDE7B, PEG3, PER1, PER2, PGRMC1, PI16, PIGR, PLCB2, PLPP3, PMEPA1, PMP22, POGLUT3, POLR2B, POSTN, PPP1R15A, PPP4R2, PRDM8, PRELP, PRKCQ, PRR7, PSRC1, PTGFRN, PTGIS, PYGL, RAPH1, RCN1, RERE, RHOT2, RIPOR3, RPL14, RPL5, RTL1, RXRB, SACS, SASH1, SCARA5, SCN4A, SCUBE2, SCUBE3, SDK1, SEMA3B, SERPINF1, SERPING1, SESN3, SFRP1, SH3PXD2B, SLC12A4, SLC1A7, SLC22A5, SLC25A21, SLC6A6, SLIT2, SMARCB1, SMIM33, SMOC2, SORBS3, SPCS3, SPECC1, SS18L1, SSC5D, SSTR2, STRA6, TACC2, TBC1D1, TFG, TGFBR3, THBS2, THBS4, TIMP2, TIMP3, TMEM120B, TMEM164, TMEM184B, TMEM255B, TMEM47, TNC, TNIP1, TNS3, TNXB, TRIP10, TRPC1, TRPS1, TSR3, TUBE1, USP31, VIM, VIT, WDR44, XG, XKRX, YRDC, ZBTB16, ZBTB47, ZFP36, ZFPM2, ZMYND15, ZYX
Column: 41598_2020_62354_MOESM2_ESM.xlsx-significant_genes-Unnamed_7
Caption: Supplementary Table 1

Genes (1106): A2M, ABCA12, ABCA8, ABCA9, ABCC10, ABCC11, ABHD12B, ABI3BP, ACACB, ACAN, ACKR1, ACKR2, ACKR3, ACKR4, ACP5, ACSM3, ACSM4, ACTA2, ACTG2, ADAM12, ADAM28, ADAM33, ADAMTS12, ADAMTS17, ADAMTS4, ADAMTS6, ADAMTSL1, ADCY5, ADCYAP1R1, ADGRD1, ADGRF1, ADGRG1, ADGRG2, ADGRG4, ADGRL4, ADGRV1, ADH5, ADIPOQ, ADM, AFF3, AGPAT2, AGR2, AGRN, AKAP12, AKAP17A, AKIP1, ALDH1A1, ALDH1A3, ALDH5A1, ALDOB, ALKBH3, ALOX15, ALPL, AMOT, ANGPTL1, ANK1, ANK2, ANKRD22, ANKRD35, ANKRD62, ANLN, ANO1, ANO2, ANOS1, ANPEP, ANXA8, ANXA8L1, AOC3, APBA1, APOB, APOBR, APOD, APOLD1, AQP1, AQP3, AQP5, AR, ARFGEF3, ARG2, ARHGEF38, ARHGEF5, ARMCX4, ARMH4, ARPP21, ARVCF, ARX, ASIC2, ASPA, ASPN, ATAD5, ATP12A, ATP1B1, ATP2B2, ATP6V0A4, ATP6V0D2, ATP6V1C2, AZGP1, B9D1, BAALC, BARX2, BCAR3, BCHE, BEND6, BGN, BHLHE41, BMAL2, BMP15, BMP2, BMP4, BMPER, BOC, BST1, BTBD8, C1QC, C1QTNF3, C1QTNF4, C1QTNF6, C1QTNF7, C1orf50, C2orf69, C3, C4A, C4B, C6, C6orf132, C9orf78, CA12, CA3, CA4, CA9, CACHD1, CACNA1G, CACNA1H, CACNA1I, CADM1, CADPS2, CALHM5, CALHM6, CALM2, CAPG, CAPN11, CAPN12, CAPN6, CAPS, CASP12, CASP8, CASZ1, CAVIN2, CBS, CCBE1, CCDC3, CCDC80, CCL2, CCL5, CCN2, CCN3, CCN4, CCN5, CCNB1, CD2, CD22, CD248, CD300LF, CD300LG, CD33, CD34, CD36, CD37, CD55, CD74, CD80, CD82, CD86, CDC42EP3, CDH1, CDH11, CDH19, CDO1, CDSN, CELF2, CELSR2, CEMIP, CENPF, CEP72, CERS3, CERS5, CFB, CFD, CFHR4, CFTR, CHAC1, CHI3L1, CHID1, CHL1, CHRDL1, CHST11, CIDEA, CIDEC, CILP, CILP2, CKB, CLDN1, CLEC3B, CLEC4G, CLEC4M, CLIC3, CLIC6, CLSTN2, CLU, CMA1, CMKLR1, CMKLR2, CNKSR2, CNN1, CNNM2, CNTN1, CNTN3, CNTNAP3, CNTNAP3B, CNTNAP3C, CNTNAP5, COBL, COL11A1, COL11A2, COL12A1, COL14A1, COL15A1, COL17A1, COL18A1, COL1A1, COL28A1, COL2A1, COL3A1, COL4A1, COL4A2, COL4A6, COL5A1, COL5A3, COL6A2, COL6A5, COL7A1, COL8A1, COL8A2, COL9A1, COMMD1, COMP, COPG2, COQ10B, CPA3, CPNE7, CPSF4, CPXM1, CPXM2, CPZ, CR1, CREB3L1, CREB5, CRISPLD2, CROCC2, CRYBG2, CRYM, CSF3R, CSGALNACT1, CSMD2, CSMD3, CSPG4, CST6, CTH, CTHRC1, CTNND2, CTSD, CX3CR1, CXADR, CXCL10, CXCL8, CXXC4, CYP21A2, CYP26B1, CYP2S1, CYP4F22, D2HGDH, DACT2, DCBLD2, DCN, DDIT4, DDX60, DENND2A, DENR, DERL2, DES, DHCR24, DHX58, DIO2, DIO3, DIPK2B, DKK2, DKK3, DLG2, DLGAP5, DMBT1, DMD, DMKN, DMXL2, DNAH11, DNAH17, DNAJB4, DPP4, DPP6, DPT, DPYSL3, DSC1, DSC2, DSC3, DSG1, DSG2, DSG3, DSP, DUOX1, DUSP1, DUSP10, DUSP22, DUSP4, EBF3, ECHDC1, ECM1, ECM2, ECRG4, ECSCR, EDIL3, EDN1, EEF1A1, EFCAB11, EFEMP1, EFHD1, EGFLAM, EGR2, EHF, EID1, EIF4E3, ELF3, ELN, ELOVL4, ELP4, EMILIN2, ENDOU, ENPP2, ENPP3, ENTPD3, ENTREP1, EPB41L3, EPCAM, EPHA1, EPHA3, EPHB2, EPHB3, EPHB6, EPSTI1, ERBB3, ERBB4, ERVV-1, ERVV-2, ESM1, ESR1, ESRP1, ESYT3, ETF1, ETV1, ETV4, EVA1A, EVPL, EXOSC9, EXPH5, EYA1, F13A1, F2RL1, F3, F5, F8, FA2H, FABP4, FABP5, FADS1, FAM107A, FAM13C, FAM167A, FAM180A, FAM180B, FAM20A, FAM3D, FANK1, FARP1, FASN, FAT2, FBLIM1, FBLN1, FBLN7, FBN2, FCER1A, FCER2, FCGR2A, FCGR2B, FCGR2C, FCGR3A, FCGR3B, FCGRT, FGF10, FGGY, FGL2, FHDC1, FHOD3, FILIP1, FITM1, FKBP5, FLG2, FLNC, FLT1, FLT4, FMN2, FMOD, FN1, FNDC1, FOS, FOSB, FOXO1, FREM1, FRMD3, FUCA1, GABRP, GALNT13, GALNT15, GALNT16, GALNT18, GALNT6, GATA2, GATA4, GCNT7, GDA, GDAP2, GFPT2, GFRA2, GHR, GIMAP4, GIMAP8, GK, GK3, GLB1L3, GM2A, GPC3, GPC6, GPNMB, GPR137B, GPR183, GPR34, GPRC5B, GPRC5C, GPSM3, GPX3, GRAMD1A, GREM1, GRHL1, GRHL2, GRIA1, GRIA3, GRIA4, GTF2H2, GTF2H2C, GYPC, HAPLN1, HAS2, HBA1, HBA2, HEATR4, HEPACAM2, HEPHL1, HERC5, HIVEP3, HK3, HLA-DQB1, HLA-DQB2, HLA-DRA, HMCN1, HMCN2, HMGA1, HMGCS2, HMOX1, HNF4A, HOATZ, HOPX, HOXC8, HP, HPCAL4, HPGD, HPN, HPR, HPX, HSD17B2, HSPA1L, HSPA2, HYDIN, ICA1L, IFI44, IFI44L, IFIT1, IFNAR1, IFNGR2, IGDCC4, IGF2, IGF2BP2, IGFBP2, IGFBP3, IGFBP4, IGFBP5, IGFBP7, IGLL1, IGLL5, IGSF10, IL10RB, IL1R2, IL2RA, IL33R, IL6, ILDR2, INHBA, IP6K3, IRGM, ISCA2, ISG15, ISM1, ITGA10, ITGA11, ITGA2, ITGA8, ITGAD, ITGB6, ITIH4, ITIH5, ITPRID1, ITSN1, IVL, JAM2, JCHAIN, KATNAL2, KCNMB2, KCNN4, KCNS1, KCNT2, KEL, KIAA1217, KIAA1755, KICS2, KIF21A, KIF26B, KLF12, KLF4, KLHL3, KMO, KRT1, KRT10, KRT14, KRT15, KRT17, KRT19, KRT23, KRT25, KRT26, KRT3, KRT4, KRT5, KRT6A, KRT6B, KRT6C, KRT75, KRT77, KRT79, KRT8, KRT80, KRTCAP2, L1CAM, LAMA1, LAMB3, LAMC2, LANCL1, LARP6, LBP, LEPR, LGALS1, LGALS3, LGALS9, LGALS9B, LGALS9C, LGALSL, LGI4, LGR6, LINGO1, LMO7, LMX1B, LNP1, LOC102724594, LOXL1, LOXL2, LPIN1, LRP1B, LRP2, LRP4, LRRC15, LRRC8B, LRRN1, LSR, LTBP2, LTBP4, LTF, LYPD3, LYVE1, MAB21L1, MAK, MAL, MAMDC2, MAN1A1, MAOB, MAP1LC3C, MAP2K3, MARCKSL1, MASP1, MATN4, MC5R, MCF2L, MCMBP, MCTP1, MDFI, MDGA1, MED12L, MEDAG, MEGF10, MEGF6, MEIG1, MEIS2, MEIS3, MEST, METTL24, MFAP4, MFAP5, MFGE8, MGLL, MITF, MKI67, MME, MMP1, MMP11, MMP12, MMP13, MMP27, MMP9, MMRN1, MNMIP1, MPZ, MREG, MRPL13, MRPL27, MS4A2, MSC, MSR1, MSX2, MT-ND3, MT2A, MTMR14, MTMR7, MUC16, MUC4, MUC5B, MX1, MX2, MYB, MYDGF, MYH1, MYH11, MYH14, MYH7, MYO10, MYO18B, MYO1D, MYO1F, MYO5B, MYOM1, NAPSA, NDNF, NDST4, NEB, NEBL, NEDD1, NES, NFASC, NGEF, NGFR, NIPAL2, NIT1, NLRP12, NOVA1, NOX5, NR4A1, NR4A2, NRCAM, NRG1, NSMCE4A, NSUN7, NT5E, NUAK1, NUP210, NUS1, NXPH3, OAS3, OASL, OBSL1, OCIAD2, ODAD2, OGN, OLFM2, OLFML1, OLFML2B, OMD, OPHN1, ORM1, ORM2, OSBPL3, OSR1, OSR2, OXTR, PACRGL, PAEP, PALLD, PALM3, PALMD, PAMR1, PAPOLG, PAPPA, PAPPA2, PAX5, PCDH7, PCDHB2, PCDHGA1, PCMTD1, PCOLCE, PCOLCE2, PDE2A, PDGFA, PDK4, PDLIM5, PDSS2, PDZRN4, PECAM1, PEG3, PEPD, PER2, PERM1, PERP, PGM5, PGR, PI16, PIEZO2, PIGR, PIP, PIR, PITPNM3, PKHD1L1, PKP1, PKP2, PKP3, PLA2G4E, PLA2G4F, PLD4, PLEKHG6, PLIN1, PLIN4, PLK2, PLOD1, PLOD2, PLP1, PLPP3, PLXDC1, PLXNA4, PMEPA1, PNPLA2, PNPLA5, PODN, POF1B, POLN, POPDC3, POSTN, POU2AF1, PPBP, PPL, PPP1R1B, PPP2R2B, PRC1, PRDM6, PRDM8, PRG4, PRICKLE1, PRIMA1, PRLR, PRMT2IP, PROM1, PROM2, PROS1, PROX1, PRR7, PRSS12, PRSS23, PRSS27, PRSS35, PRUNE2, PSMC3, PSMD5, PTER, PTGIS, PTHLH, PTPRD, PTPRF, PTPRK, PTPRR, PTPRU, PTPRZ1, PTX3, PYGL, QRICH2, QSOX1, RANBP1, RASEF, RASGRF2, RASGRP3, RASL12, RBM20, RBP1, RBPMS2, RCAN1, RCAN2, RDM1, RELN, RERG, REX1BD, REXO5, RFX2, RGS16, RGS22, RGS4, RGS6, RHOBTB2, RIGI, RIMS1, RIPOR3, ROBO1, ROBO2, RORA, RPL14, RPL17, RPL4, RPS18, RPS3A, RSAD2, RUNX1, RUNX2, RUNX3, RXFP1, RYR3, S100A12, S100A2, S100A4, S100A9, SAA1, SAA2, SAMD11, SASH3, SBSN, SCARA5, SCARB1, SCD, SCEL, SCN4A, SCRN1, SCUBE1, SCUBE2, SCUBE3, SDC1, SDK1, SDR16C5, SEL1L3, SELE, SELENOP, SEMA3B, SEMA3E, SEMA3G, SEMA6A, SEMA6D, SEPTIN6, SERINC2, SERPINA9, SERPINB10, SERPINB13, SERPINB5, SERPINE1, SERPINE2, SERPINF1, SESN3, SEZ6L, SFN, SFRP1, SFRP2, SFRP4, SGTB, SH3GL2, SHARPIN, SHOX2, SHROOM2, SHROOM3, SIGLEC1, SIGLEC10, SIGLEC11, SIGLEC6, SIK1, SIPA1L2, SIX4, SLC11A1, SLC12A2, SLC13A3, SLC16A12, SLC16A2, SLC16A7, SLC1A1, SLC1A7, SLC22A24, SLC22A25, SLC24A3, SLC25A21, SLC25A48, SLC26A4, SLC26A7, SLC27A6, SLC2A1, SLC2A9, SLC43A1, SLC4A4, SLC6A11, SLC6A13, SLC6A17, SLC7A5, SLIT1, SLIT2, SLPI, SMIM33, SMOC2, SNTB1, SNX6, SON, SORBS1, SORBS2, SORCS1, SORCS2, SORT1, SOSTDC1, SOX10, SOX6, SPA17, SPARC, SPATA13, SPATA31H1, SPATS1, SPCS3, SPDEF, SPHKAP, SPINK5, SPINT1, SPOCK1, SPON1, SPP1, SPP2, SPSB1, SPTBN2, SPTLC3, SS18L1, SSC5D, SSMEM1, ST14, STAB2, STAC2, STC1, STC2, STMND1, STRA6, STRA8, SULF1, SULF2, SV2A, SVEP1, SYNE3, SYT8, SYT9, TAF1D, TAF9, TAGLN, TALDO1, TBPL1, TENM2, TEX9, TF, TFAP2A, TFAP2B, TFAP2C, TFCP2L1, TFG, TFPI, TFPI2, TGFB2, TGFB3, TGFBR3, TGM2, THBS1, THBS2, THBS4, THSD4, TIAM1, TIAM2, TIMP1, TIPE3, TLL1, TMC2, TMCO5A, TMEFF2, TMEM119, TMEM178B, TMEM232, TMEM255B, TMEM267, TMOD2, TNC, TNFAIP6, TNFRSF11B, TNFRSF17, TNIP1, TNN, TNNI2, TNS4, TNXB, TOP2A, TP63, TPM1, TPM2, TPM3, TPPP, TPPP3, TPSAB1, TPSB2, TRAF3, TRIB2, TRIM24, TRIM29, TRPC1, TRPS1, TSFM, TSPAN8, TTLL10, TTN, TUBB2A, TYMS, TYRP1, TYSND1, U2AF1, UBE2E1, UNC5B, UNC5C, UNC80, USP18, USP30, UST, VASH2, VCAM1, VEGFD, VIT, VSTM4, VWA5A, VWF, WFIKKN2, WIF1, WIPF3, WT1, WWC1, XDH, XG, XKRX, ZBTB16, ZBTB18, ZC3HC1, ZDBF2, ZFAND2A, ZFHX4, ZFP36, ZIC1, ZNF185, ZNF250, ZNF365, ZNF461, ZNF519, ZNF569, ZNF575, ZNF684, ZNF772, ZNF827, ZSWIM4
Column: 41598_2020_62354_MOESM4_ESM.xlsx-summary_of_modules_and_hub_gene-gene_symbol
Caption: Supplementary Table 3

Paper: PMC7099087
